Gene lists read by software from the paper's tables and supplementary files (Rummagene). Names were converted to human gene symbols, whatever the organism studied; row order is not kept.

Genes (55): ATP5F1D, BOP1, BRIX1, COL1A1, COX5B, DDX27, DDX47, EBNA1BP2, EIF1, EIF1AX, EIF2S1, EIF2S3, EIF3C, EIF3D, EIF3H, EIF3I, EIF3J, EIF3L, EIF3M, EIF4A1, EIF4G1, EIF6, ESF1, FLNC, GCLM, HMOX1, ITGA3, ITGA6, ITGAV, ITGB1, LAMB1, MRTO4, NDUFA7, NDUFB4, NDUFS4, NOB1, NQO1, PDCD11, PES1, PPAN, PWP2, RBM28, RPL32, RPS12, RPS26, RPS27, RPS29, TBL3, TLN2, TXN, TXNRD1, UQCRB, UTP4, WDR3, WDR75
Column: 41538_2024_Article_328.nxml-Table_2-Protein_gene_name

Genes (92): ACAP2, ACTBL2, ADD1, ADD3, ADNP, AHNAK, ALDH3A2, ARFGAP1, ARHGAP26, ATP5MJ, BET1, BRIX1, CD276, CDK9, CFL2, CHMP7, CNOT1, COPS6, CSTF2, DHX40, DPF2, EEF1E1, EML4, EPN1, EPS15, EPS15L1, FKBP5, FTO, GORASP2, H1-5, HAGH, HDGFL3, HEATR1, ICAM1, INTS6, IRF2BP2, ITGA6, KPNA2, MARCKSL1, MED24, MTCH1, NAA25, NCBP1, NRP1, NUDT16, NUP188, NUP214, PDCD4, PDXK, PEX14, POLB, POLR1C, POLR2D, POLR2L, PPP2CA, PRDX4, PSMG2, PTPN12, RANBP6, RELCH, RFC1, RFC2, RRP1, RTF1, SAP30, SEC24B, SEPHS1, SGTA, SH3GLB2, SIN3A, SLC3A2, SLC44A2, SLC75A1, SRRM2, STX7, TIMCC, TNPO2, TOMM40, TOP2A, TOR1B, TRMT61A, TSSC4, UBE2O, UBE3C, UMPS, USP10, USP16, XPC, XXYLT1, YLPM1, ZC3H13, ZNF207
Column: 41538_2024_328_MOESM2_ESM.xlsx-DEPs_Low-Unnamed_2

Genes (203): ABCF2, ABI1, ACADVL, ACTR1B, ADD1, ADD3, AGPAT5, ALDH7A1, ANGEL2, ANLN, ARHGEF2, ARL6IP5, ASAP1, ATOX1, ATP2A2, ATXN2, ATXN2L, BMS1, BOP1, BRIX1, BUB3, C19orf53, CALR, CHLSN, CHMP5, COL18A1, COMMD1, COMMD3, COQ6, CORO7, CSDE1, CSNK2A1, CTCF, CTHRC1, DCTN2, DDR2, DDX21, DDX27, DDX52, DNTTIP2, DPY19L1, DPYSL2, DYNC1LI1, DYNLL2, DYNLT1, EBNA1BP2, EDIL3, EFL1, EIF2D, EIF2S2, EIF3B, EIF3J, EIF4G1, EMILIN1, EML4, ERGIC2, EXOSC3, FAT4, FGF2, FKBP10, FKBP4, FKBP5, FKBP7, FKBP9, FLOT1, FOXRED1, FTL, FTSJ3, GAK, GARS1, GM2A, GNL3, GNPNAT1, GSTT1, GTF2F1, GTPBP4, HEATR1, HIBADH, HMOX1, HNRNPLL, IFI16, IMP4, INTS6, ITGA6, KCMF1, KPNA2, LANCL1, LAYN, LGALS3BP, LRP1, LSM14B, LSM2, LSM6, LSS, LYAR, MAN2B1, MAPK14, MEPCE, MIPEP, MMS19, MMUT, MRC2, MRPL18, MRPL27, MRTO4, MTOR, MYBBP1A, NAA15, NADK2, NCAM1, NCBP1, NDUFA2, NDUFAF3, NDUFC2, NDUFS4, NIBAN1, NNMT, NOL7, NOLC1, NOP16, NOP2, NSA2, NUP153, NUP188, NUP62, OSBP, PAPSS2, PDCD4, PDGFRB, PES1, PLD3, PLOD1, PLPP3, PLXNB2, POGLUT3, POLR2C, PPAN, PPIF, PPT1, PRDX2, PRDX4, PREP, PRKCA, PRRC2C, PRXL2A, PTK7, PUM3, PURA, RAB22A, RAB5A, RBM26, RBM27, RBM28, RBM34, RHOG, RNF40, RPF2, RPL23, RPS13, RPS2, RRP1, RRP12, RRP15, RRP1B, RRS1, RSL1D1, SCARB2, SDF4, SF1, SH3BGRL, SH3GL1, SKIC3, SLC25A12, SLC25A15, SLIT2, SMARCA1, SMN1, SRSF6, STARD9, SUPT5H, TCF4, TERF2IP, TFB1M, TFB2M, TFRC, THY1, TJP1, TMA7, TMEM126A, TMEM230, TOP2A, TRMT61A, TSR1, TXNDC5, UBXN6, UGGT1, USP10, UTP11, UTP4, VASP, WARS1, YBX1, ZFR
Column: 41538_2024_328_MOESM2_ESM.xlsx-DEPs_Medium-Unnamed_2

Genes (451): ABCD1, ABI1, ABI2, ACTBL2, ADD1, ADD3, ADK, ADNP, AFG2B, AGPAT5, ALCAM, ANKFY1, ANKRD28, ANO6, ARHGEF18, ARHGEF2, ARL6IP4, ARSA, ASAP1, ATAD1, ATP13A1, ATP2A2, ATP5F1C, ATP5F1D, ATP5MJ, ATP6V1E1, BCKDHA, BCKDK, BOLA2, BOP1, BRIX1, BTF3, BZW1, C1QBP, CAT, CBR1, CBX5, CCDC124, CCNY, CD109, CDH13, CDH2, CDK1, CEBPZ, CFL2, CHCHD2, CHERP, CHMP2A, CLNS1A, CNOT1, CNPY4, CNTNAP1, COL18A1, COL1A1, COL3A1, COLGALT1, COPG1, COQ6, CORO7, COX5B, CPM, CPNE1, CRABP2, CRIP2, CROCC, CSNK2A1, CSTF1, CTBP2, CTHRC1, CTNNA1, CTNNB1, CTPS2, CYCS, CZIB, DAP3, DCAF8, DDAH1, DDAH2, DDB2, DDX21, DDX27, DDX3X, DDX47, DDX5, DDX52, DDX6, DEK, DGKA, DNAJC10, DNM1, DNPH1, DNTTIP2, DOCK7, DPF2, DPM3, DPY30, DPYSL2, DPYSL3, DUT, EBNA1BP2, EDC3, EDIL3, EIF1, EIF1AX, EIF2B2, EIF2S1, EIF2S3, EIF3C, EIF3D, EIF3H, EIF3I, EIF3J, EIF3L, EIF3M, EIF4A1, EIF4G1, EIF5, EIF6, EMILIN1, EML4, ENDOG, ENO2, EPHA2, EPN1, ERAP1, ESF1, ETF1, FASTKD4, FGF2, FIS1, FKBP10, FKBP11, FKBP5, FKBP8, FKBP9, FLNC, FTH1, FTL, FUCA1, G3BP1, G3BP2, GALK1, GALNT2, GCLM, GFM1, GGH, GLG1, GLOD4, GNG12, GNL3, GNS, GORASP2, GPATCH4, GRIPAP1, GRSF1, GRWD1, GTF2I, GTPBP4, GYS1, H1-10, H1-2, H1-3, H1-4, H1-5, H6PD, HAGH, HAT1, HCCS, HDAC1, HDAC2, HDHD2, HDLBP, HEATR1, HLA-A, HMGB1, HMGB2, HMGB3, HMOX1, HNRNPC, HNRNPF, HNRNPH2, HP1BP3, HSD17B8, HSPA8, HSPH1, IDH3B, IDH3G, IFI16, INF2, INTS6, INTS7, IQGAP3, ITGA3, ITGA6, ITGAV, ITGB1, KCTD12, KGD4, KHDRBS1, KPNA2, LAGE3, LAMB1, LDAH, LGALS3BP, LRP1, LRPAP1, LSM3, LYAR, MACROH2A2, MAIP1, MAN1A1, MAN2B1, MANF, MAP4, MARCKSL1, MED24, MEPCE, MME, MORF4L1, MRC2, MRPL10, MRPL20, MRPS23, MRTO4, MTA1, MTDH, MYLK, MYO1D, NAA25, NADK2, NAMPT, NCAPD2, NCBP1, NDUFA7, NDUFB4, NDUFS4, NEK9, NEXN, NFKB1, NHERF2, NIBAN1, NIP7, NIT1, NIT2, NLN, NNMT, NOB1, NOC2L, NOL7, NOLC1, NOP16, NOP2, NOP9, NPM1, NPR3, NQO1, NRBP1, NSA2, NSUN5, NUCB2, NUCLEOLIN, NUDCD1, NUMA1, NUP133, NUP153, NUP188, OGA, OXSM, P4HA1, P4HA2, PAF1, PAPSS2, PDAP1, PDCD11, PDCD4, PDE12, PDGFRB, PDIA3, PDIA4, PDIA6, PDS5B, PES1, PEX11B, PFDN1, PFKL, PHLDA3, PLD3, PLIN2, PLOD1, PLOD3, PLPP3, PNO1, POGLUT3, POLR1A, POLR1C, POLR1E, POP7, PPAN, PPL, PPP1CB, PPP2R5D, PPT1, PRDX2, PRKCA, PRKRA, PRMT1, PRRX1, PRXL2A, PSAT1, PSIP1, PSMG2, PSPC1, PTK7, PTMS, PTRHD1, PUM3, PWP2, PYCR1, PYCR2, QDPR, RAB14, RAB18, RAB4A, RAB5A, RAC2, RALA, RANBP6, RBM19, RBM28, RBM34, RBM4, RCC1, RDH10, REXO4, RFC2, RIN1, RO60, ROCK2, RPF2, RPL29, RPL32, RPL8, RPP30, RPP38, RPS12, RPS26, RPS27, RPS27L, RPS29, RRBP1, RRS1, RSL1D1, RTN3, RUFY1, SAMHD1, SAP30, SCARB2, SCYL2, SDCBP, SDF4, SEC16A, SEC23IP, SEC63, SENP3, SEPTIN6, SERPINE1, SGTA, SH3GL1, SIN3A, SKIC3, SLC2A1, SLC30A1, SLC3A2, SMAD3, SMC2, SMC4, SMCHD1, SMN1, SNRPB, SNRPB2, SNRPF, SNU13, SOD3, SQSTM1, SREK1, SRP14, SRP19, SRP9, STAG2, STAU1, STX16, STX7, SULT1B1, SUMF2, SYAP1, SYNPO2, TAF15, TBCB, TBCD, TBL3, TCF4, TFB2M, TFRC, TIMM8A, TLN2, TMEM165, TMEM205, TMSB10, TNFRSF10B, TNPO1, TNPO2, TNPO3, TOR1A, TOR1B, TP53BP1, TPBG, TPP1, TRA2A, TRAM1, TRMT1L, TRMT61A, TSNAX, TSPYL5, TSR1, TTC9C, TUBGCP2, TXN, TXNRD1, UACA, UBE2I, UCK2, UFC1, UGDH, UMPS, UQCRB, USE1, UTP4, UTRN, VWA8, WDR12, WDR3, WDR75, WDR82, XPC, XPO7, XRCC1, YBX1, YTHDF2, ZC3H13, ZC3H15, ZPR1
Column: 41538_2024_328_MOESM2_ESM.xlsx-DEPs_High-Unnamed_2

Paper: PMC11502746
